Paper: PMC10036355
Source: Rummagene, which extracts columns of genes from supplementary tables. Genes are given as human symbols even where the study used another organism, and not in the table's order.

Column: DataSheet2.xlsx-Sheet1-Supplementary_table_2_The_differentially_expressed_genes_between_endothelial_cell_and_other_microenvironment_cells
Caption: Click here for additional data file
Genes (135): ADGRL4, ADIRF, ADM, ANGPTL4, ANXA3, ANXA4, APP, ATP1B1, BCAM, BEX3, BNIP3, CALD1, CAV2, CAVIN1, CAVIN2, CCND1, CD151, CD24, CD59, CD74, CDH5, CLDN3, CLDN5, CLU, COL18A1, COX7A1, COXFA4L2, CP, CRIM1, CRIP2, CRYAB, CRYZ, CTSS, CXCL14, CYB5A, CYP1B1, CYSTM1, DDIT4, DEFB1, DEPP1, DSTN, DUSP1, EDN1, EFEMP1, EGFL7, ENG, ENO1, EPAS1, FCER1G, FN1, FOLR1, FXYD2, GAPDH, GDF15, GNG11, GPX3, GSN, GSTM3, HDLBP, HEG1, HILPDA, HPN, HSPB1, HSPG2, HYAL2, IFI27, IFITM3, IGFBP3, IGFBP4, IGFBP5, IGFBP7, KRT19, LDHA, LIMS2, MALL, MCAM, MGP, MIF, MMP7, MMRN2, MPZL2, MT1E, MT2A, NDRG1, NFIB, NNMT, NOSTRIN, PDLIM1, PDZK1IP1, PEBP1, PECAM1, PFN1, PKM, PLAT, PLPP1, PLVAP, PRSS23, PTGDS, PTPRB, PTTG1IP, RAMP2, RAMP3, RARRES2, RBP5, RGS5, RNASE1, S100A1, S100A13, S100A16, S100A4, SELENOM, SERINC2, SERPINA1, SH3BGRL3, SLC3A1, SPARC, SPARCL1, SPP1, SPTBN1, TGM2, TIMP3, TM4SF1, TM4SF18, TMEM176A, TMEM176B, TMEM52B, TNS2, TPM1, TSPAN12, UMOD, VEGFA, VIM, VWF, WFDC2, WWTR1

Column: DataSheet1.xlsx-Sheet1-Supplementary_table_1_The_endothelial-related_genes
Caption: Click here for additional data file
Genes (1707): A2M, A4GALT, ABCC9, ABCG2, ABHD11, ABHD17C, ABHD3, ABI3, ABL2, ABLIM1, ABRACL, ABTB2, ACAD10, ACAN, ACE, ACER2, ACKR1, ACKR3, ACOT11, ACSF2, ACSM1, ACTA2, ACTG2, ACVRL1, ADAM15, ADAMTS1, ADAMTS2, ADAMTS4, ADAMTS5, ADAMTS7, ADAMTS9, ADAMTSL2, ADAMTSL3, ADARB1, ADCY3, ADCY4, ADCY5, ADCY9, ADGRA2, ADGRF5, ADGRL2, ADGRL3, ADGRL4, ADM, ADORA1, ADRA1B, ADRA2B, ADSS1, AFAP1, AFAP1L1, AFAP1L2, AGTR1, AHDC1, AHNAK, AIFM1, AIM2, AJUBA, AKAP13, AKT3, ALDH3A2, ALG3, ALPL, AMOTL1, AMPD3, ANG, ANGPT1, ANGPT2, ANGPTL2, ANGPTL4, ANKH, ANKRD2, ANKRD22, ANKRD50, ANKRD65, ANKS1A, ANO1, ANTKMT, ANTXR1, ANTXR2, ANXA6, ANXA9, AOC3, AP1M2, APBB1, APBB2, APC, APCDD1, APEH, APLN, APLNR, APOBEC3B, APOC1, APOD, APOE, APOL2, APOL3, APOLD1, APOO, APP, AQP1, ARAP3, ARB2A, ARC, ARFGAP1, ARHGAP18, ARHGAP23, ARHGAP25, ARHGAP26, ARHGAP29, ARHGAP31, ARHGAP42, ARHGAP5, ARHGAP6, ARHGDIB, ARHGEF10, ARHGEF12, ARHGEF15, ARHGEF17, ARHGEF40, ARID4A, ARID5A, ARID5B, ARL15, ARL4A, ARMCX1, ARRB1, ARRDC2, ARVCF, ASAP1, ASAP2, ASAP3, ASF1B, ASNS, ASPG, ASPHD2, ASPN, ATIC, ATL1, ATOH8, ATOX1, ATP11A, ATP1A2, ATP1B2, ATP2A3, ATP2B4, ATP5F1E, ATP5MC1, ATP5MC3, ATP5MF, ATP5MK, ATP6V0B, ATP6V0E2, ATP6V1C2, ATP6V1F, ATP8B1, ATP8B2, AURKA, AURKB, AUTS2, AVPR2, B3GNT2, B3GNT9, B4GALT7, B4GAT1, BAIAP2L1, BARX2, BCAM, BCAR3, BCAS4, BCL2, BCL2L1, BCL2L2, BCL6B, BCOR, BDH1, BEX5, BGN, BHMT, BICDL1, BICRAL, BIRC5, BMERB1, BMP4, BMP6, BMPR2, BMX, BOC, BRD2, BTBD3, BTN2A1, BTNL9, BUB1, C11orf96, C12orf75, C1QL4, C1orf115, C1orf122, C1orf198, C1orf53, C1orf54, C3orf70, C8G, CA4, CA9, CABLES1, CABP1, CACHD1, CACNA1C, CACNA1H, CALCRL, CALD1, CALHM2, CAMK1D, CAMK1G, CAPG, CARD6, CASKIN2, CASQ2, CAV1, CAVIN1, CAVIN2, CBLC, CBLN4, CBR1, CBX7, CCDC102B, CCDC24, CCDC3, CCDC69, CCDC85B, CCL14, CCM2L, CCN1, CCN2, CCN4, CCNA2, CCNB1, CCNB2, CCND1, CCND2, CCNYL1, CD1D, CD200, CD248, CD34, CD36, CD79B, CD82, CD93, CD99, CDC20, CDC42BPA, CDC42BPB, CDC42EP1, CDC42EP2, CDC42EP3, CDC42EP4, CDC42EP5, CDC50A, CDCA5, CDCA8, CDCP1, CDH13, CDH24, CDH5, CDK18, CDK19, CDKN1B, CDKN1C, CDKN2B, CDR2, CDR2L, CDT1, CENPF, CENPM, CENPW, CEP55, CEP68, CERK, CES3, CETP, CHI3L2, CHPT1, CHRM3, CHST1, CHST15, CHST7, CHSY1, CHSY3, CHURC1, CIB1, CIRBP, CISD1, CKS2, CLCN7, CLDN2, CLDN5, CLEC11A, CLEC14A, CLEC18B, CLEC1A, CLEC3B, CLGN, CLIC2, CLIC4, CLIP2, CLIP4, CLMN, CLMP, CLSTN1, CMTM8, CNN1, CNN3, CNOT6L, CNRIP1, COL12A1, COL14A1, COL15A1, COL18A1, COL1A2, COL21A1, COL23A1, COL25A1, COL3A1, COL4A1, COL4A2, COL5A2, COL5A3, COL6A2, COL8A1, COQ9, CORO2A, COX14, COX4I2, COX5A, COX6A1, COX6B1, COX6C, COX7B, COXFA4, COXFA4L2, CPA3, CPAMD8, CPE, CPED1, CPM, CPNE2, CPNE5, CPNE7, CRACDL, CRIM1, CRIP2, CRISPLD2, CSGALNACT1, CSGALNACT2, CSNK1E, CSPG4, CSRNP1, CSRP1, CTDSP1, CTDSP2, CTNNB1, CTNND1, CTSA, CTSD, CTTNBP2NL, CTXN1, CX3CL1, CXCR4, CYBRD1, CYCS, CYGB, CYP26B1, CYP2J2, CYP4X1, CYRIA, CYRIB, CYTH3, CYTL1, CYYR1, DAAM2, DAB2IP, DACH1, DACT3, DAPK3, DARS1, DBI, DCHS1, DCLK2, DDAH1, DDIT3, DDR2, DENND11, DENND2A, DENND2D, DENND3, DEPP1, DGKD, DGKH, DHCR24, DIAPH2, DIPK1B, DIPK2B, DKK3, DLC1, DLG4, DLL1, DLL4, DLX5, DNAJB4, DNAJB5, DNASE1L3, DNER, DNTTIP1, DOC2B, DOCK1, DOCK4, DOCK6, DOCK9, DPYSL2, DPYSL3, DTYMK, DUSP1, DUSP6, DUSP7, DYNC1H1, DYNC2H1, DYSF, E2F1, EBF1, EBF2, EBF3, EBP, ECE1, ECM2, ECRG4, ECSCR, ECT2, EDA, EDIL3, EDN1, EDN2, EDNRA, EDNRB, EEF1A2, EEIG1, EFCAB14, EFCC1, EFHD1, EFNA1, EFNB1, EFNB2, EFNB3, EGFL7, EGLN3, EGR1, EGR3, EHBP1, EHD2, EHD3, EHD4, ELFN1, ELK3, ELMO1, ELN, ELOVL6, EMCN, EMID1, EML1, EML3, EMP1, EMP2, ENC1, ENG, ENO3, ENPEP, ENPP1, ENPP2, ENPP3, ENTPD1, ENTPD6, EOGT, EPAS1, EPB41L1, EPDR1, EPHA2, EPHA3, EPHA4, EPHB4, EPHB6, ERF, ERG, ERLN, ERRFI1, ESAM, ESM1, ETS1, ETS2, EVA1B, EVA1C, EXOC3, EXOC3L1, EXOC3L2, F2, F2R, F2RL3, F8, FA2H, FABP4, FAM107A, FAM110D, FAM124B, FAM162B, FAM167B, FAM171B, FAM20A, FAM222A, FAM241A, FAM43A, FAM50B, FAM89A, FAR2, FASTK, FAT4, FATE1, FBLIM1, FBLN2, FBLN5, FBN1, FBXL16, FBXL3, FBXL7, FBXO2, FBXO27, FCGRT, FCHO1, FCN3, FERMT2, FES, FGD5, FGF1, FGFBP2, FHL3, FHL5, FHOD1, FILIP1, FILIP1L, FJX1, FKBP11, FKBP7, FKBP9, FLI1, FLNA, FLT1, FLT4, FMNL3, FMO2, FMO3, FNDC10, FOLH1, FOS, FOSB, FOXC2, FOXF1, FOXL1, FOXM1, FOXN2, FOXN3, FOXO1, FOXO3, FOXS1, FRMD3, FRMD4A, FRMD4B, FRMD6, FRMD8, FRY, FRZB, FSCN1, FSTL1, FTL, FUT1, FXYD6, FYN, FZD1, FZD4, GAB1, GABRD, GALC, GALNT15, GALNT18, GARRE1, GAS6, GASK1B, GATA2, GBA3, GBP4, GCNT1, GCNT3, GDE1, GDF6, GEM, GFOD1, GFPT2, GFUS, GGT5, GGTA1, GHR, GIMAP1, GIMAP4, GIMAP5, GIMAP6, GIMAP7, GIMAP8, GINS2, GIPC2, GIPC3, GJA1, GJA4, GJA5, GJC1, GJC2, GLB1, GLMP, GLT8D2, GMFG, GNA14, GNAI1, GNAI2, GNG10, GNG11, GNG2, GNG7, GNPDA1, GOLIM4, GOT2, GPIHBP1, GPR176, GPR20, GPR3, GPR4, GPRASP2, GPRC5B, GPT2, GPX1, GRB10, GRIK3, GRK5, GSDME, GSN, GSR, GSS, GSTA4, GSTK1, GTF3A, GUCY1A1, GUCY1A2, GUCY1B1, GYPC, HAAO, HAGHL, HAMP, HBEGF, HDAC7, HECA, HECW2, HEG1, HEPH, HERC1, HES1, HES4, HEY1, HEY2, HEYL, HHEX, HIC1, HID1, HIGD1B, HILPDA, HIP1, HIVEP2, HJURP, HKDC1, HLA-E, HLX, HMCN1, HMGA1, HMGB3, HMMR, HNMT, HOXA4, HOXB9, HOXD10, HOXD8, HOXD9, HPCAL1, HPRT1, HRC, HSPA12B, HSPE1, HSPG2, HTATIP2, HTRA1, HTRA3, HTRA4, HYAL2, ICAM2, ID1, ID3, ID4, IDH2, IDO1, IER2, IER5, IFIT1, IFITM1, IFITM10, IFITM2, IFITM3, IGF2, IGF2BP2, IGFBP4, IGFBP7, IGFLR1, IGSF21, IKBKE, IL18, IL20RB, IL33, IL3RA, IL4R, IL6ST, INAFM2, INF2, INHBA, INHBB, INHBE, INKA1, INMT, INPP4B, INPP5A, INSR, IQGAP3, IQSEC1, IRAG1, IRAK1, IRAK2, IRAK3, IRF2BPL, IRF5, ITGA1, ITGA10, ITGA11, ITGA2, ITGA4, ITGA5, ITGA6, ITGA7, ITGA8, ITGA9, ITGB1, ITGB5, ITM2A, ITM2C, ITPKA, ITPKB, ITPRID2, ITPRIP, IVNS1ABP, JAG1, JAG2, JAK1, JAM2, JAM3, JCAD, JDP2, JMJD1C, JPT1, JUNB, JUP, KANK2, KANK3, KCNA5, KCNAB1, KCNE3, KCNE4, KCNIP3, KCNJ11, KCNJ2, KCNJ3, KCNJ8, KCNK5, KCNN3, KCNQ1, KCTD15, KCTD20, KDELR3, KDM6B, KDR, KHNYN, KIAA0040, KIAA1671, KIDINS220, KIF26A, KIF2C, KIFC3, KIRREL1, KITLG, KLF10, KLF11, KLF12, KLF13, KLF2, KLF4, KLF6, KLF7, KLF9, KLHDC7B, KLHDC8A, KLHDC8B, KLHDC9, KLHL23, KLHL5, KLHL9, KLRF1, KMT2E, KSR1, LACTB2, LAMA4, LAMB2, LAMC1, LAMC3, LATS2, LAYN, LBH, LCN2, LDB2, LDHB, LDLRAD3, LDLRAD4, LGALSL, LHFPL6, LHX6, LIFR, LIMCH1, LIMK1, LIMS2, LINGO1, LIPH, LITAF, LIX1L, LMCD1, LMNA, LMO2, LMOD1, LNX1, LOXL2, LPL, LPP, LRATD1, LRCH1, LRIG1, LRP4, LRP5, LRP6, LRRC10B, LRRC17, LRRC32, LRRC4, LRRC8A, LRRC8C, LSM4, LTBP1, LTBP2, LURAP1L, LUZP1, LXN, LY6H, LYL1, LYPLA1, LYRM1, LYVE1, LZTS1, MACF1, MAGEH1, MAGI1, MALL, MAML2, MAML3, MANEAL, MANSC1, MAP1B, MAP2, MAP2K3, MAP3K6, MAP4K4, MAPK11, MAPKAPK3, MAPRE2, MAPT, MARCKS, MARCKSL1, MAST4, MAT1A, MATN2, MB21D2, MBNL2, MCAM, MCC, MCCC2, MCF2L, MCM4, MCOLN2, MCUB, MDFI, MDH2, MECOM, MED13L, MEDAG, MEF2A, MEF2C, MEF2D, MEIS2, MELK, MELTF, MET, METTL24, MFAP3, MFGE8, MFNG, MFSD2A, MFSD6, MGAM, MGAT4A, MGAT4B, MGAT5, MGP, MICAL2, MID1, MID2, MIDEAS, MIDN, MIEN1, MISP, MIX23, MLKL, MMP15, MMP2, MMP28, MMRN1, MMRN2, MN1, MOAP1, MOCOS, MOCS1, MPDZ, MPRIP, MPZL2, MR1, MRC1, MRPL12, MRPL15, MRPS12, MRPS15, MRPS25, MSN, MSRB3, MSX1, MTUS1, MVK, MXD4, MXI1, MYADM, MYBL2, MYC, MYCT1, MYH11, MYH9, MYL9, MYLIP, MYLK, MYO1B, MYO1D, MYO5B, MYO9A, MYOZ1, N4BP3, NAB1, NAP1L5, NASP, NAV1, NAXE, NCK2, NCKIPSD, NCOA3, NCOA7, NCS1, NDRG2, NDST1, NDUFA6, NDUFAF8, NDUFB2, NDUFB5, NDUFB9, NDUFS8, NECAB3, NEDD9, NEK2, NES, NETO2, NEURL1B, NFASC, NFATC4, NFIA, NFIB, NFKBIA, NGF, NGFR, NHERF2, NHSL3, NIBAN1, NIBAN2, NID1, NID2, NIN, NLRP1, NME1, NMUR1, NOS2, NOS3, NOSTRIN, NOTCH1, NOTCH3, NOTCH4, NOVA2, NPC1, NPDC1, NPEPL1, NPM3, NPR1, NPR3, NPY1R, NR2F1, NR2F2, NR4A1, NRARP, NREP, NRGN, NRIP2, NRM, NRP1, NRROS, NRXN2, NT5DC2, NT5M, NTN4, NUAK1, NUDT17, NUMB, NUP210, NYNRIN, OAS2, OLFML1, OLFML2A, OLFML2B, OPCML, OR51E1, OR51E2, OSBPL1A, OVGP1, P2RY1, P2RY14, P2RY8, PABPC4L, PALD1, PALM, PALMD, PAMR1, PARD6G, PARM1, PARP3, PAX8, PBK, PBX1, PBX2, PCBD1, PCBP1, PCCB, PCDH1, PCDH12, PCDH17, PCDH18, PCDHB10, PCDHB15, PCDHB4, PCGF2, PCLAF, PCSK5, PCYT2, PDE1B, PDE2A, PDE3A, PDE4B, PDE5A, PDE7B, PDE9A, PDF, PDGFA, PDGFB, PDGFD, PDGFRB, PDK4, PDLIM1, PDXK, PDZD2, PDZD4, PEA15, PEAK1, PEAR1, PECAM1, PELI1, PER1, PER2, PER3, PFKFB2, PFN2, PGAP6, PGF, PGM2L1, PGM5, PGP, PHACTR2, PHF3, PHKA1, PHLDA1, PHLDB1, PI3, PIEZO1, PIEZO2, PIK3C2A, PIK3C2B, PIK3R3, PINK1, PITPNC1, PKIB, PKN1, PKN3, PKP3, PLAAT4, PLAC9, PLAT, PLCB1, PLCG1, PLCL1, PLCXD2, PLEKHB1, PLEKHB2, PLEKHG1, PLEKHG2, PLEKHG5, PLEKHH3, PLEKHJ1, PLEKHO2, PLGRKT, PLK1, PLK2, PLN, PLPP1, PLPP3, PLPP5, PLPPR2, PLSCR4, PLVAP, PLXDC1, PLXNA2, PLXND1, PMAIP1, PMEPA1, PMP22, PNKD, PNP, PNRC1, PODXL, POFUT4, POGLUT3, POLR1E, POLR2A, POLR2J, POPDC2, POSTN, PPARD, PPFIBP1, PPIF, PPM1F, PPP1R13B, PPP1R14A, PPP1R16B, PPP1R1A, PPP1R9B, PRADC1, PRAG1, PRAME, PRDM1, PREX1, PREX2, PRKCA, PRKCH, PRKD1, PRKD3, PRKG1, PRMT2IP, PRND, PRR13, PRR16, PRSS23, PRXL2A, PSAT1, PSENEN, PTGES, PTGIR, PTK2B, PTP4A3, PTPN12, PTPN14, PTPRB, PTPRG, PTPRJ, PTPRK, PTPRM, PTPRN2, PTTG1, PUSL1, PXDC1, PXDN, PXDNL, PYCR1, PYCR3, PYGB, QKI, RAB27B, RAB31, RAB5IF, RAC3, RACGAP1, RAI14, RAI2, RALB, RALGDS, RAMP2, RAMP3, RAP2A, RAPGEF1, RAPGEF2, RAPGEF3, RAPGEF4, RAPGEF5, RARA, RARB, RARG, RARRES1, RASA3, RASAL2, RASD1, RASD2, RASGRF2, RASGRP2, RASGRP3, RASIP1, RASL12, RASSF2, RASSF3, RASSF9, RAVER2, RBCK1, RBFOX2, RBMS2, RBMS3, RBP7, RBPMS2, RC3H2, RCAN1, RCAN2, RCBTB2, RCSD1, RDH10, RECQL4, REEP6, RELL1, REM1, REN, RERGL, RFLNB, RFTN1, RFX2, RFX8, RGCC, RGL1, RGL2, RGP1, RGS5, RGS7BP, RHBDD2, RHOB, RHOJ, RHOU, RHPN1, RIN3, RIPK2, RIPOR2, RIT1, RLF, RMI2, RMND5A, RNASE1, RNASE4, RND1, RNF122, RNF144A, RNF152, RNF186, RNF20, RNF38, ROBO1, ROBO4, ROCK1, ROCK2, RORA, RPL36AL, RPS6KA2, RRM2, RUSC2, RXRA, S100A11, S1PR1, S1PR3, S1PR5, SAA1, SAA2, SAA2-SAA4, SALL2, SAMD10, SASH1, SCARB1, SCARF1, SCGB3A1, SCGN, SCN4A, SCN4B, SDC4, SDE2, SDSL, SEC14L1, SELE, SELENON, SELP, SEMA3B, SEMA3C, SEMA3F, SEMA3G, SEMA4C, SEMA5A, SEMA5B, SEMA6B, SEMA6C, SEMA6D, SERINC1, SERPINH1, SERPINI1, SERTAD1, SETBP1, SETD3, SGCA, SGCB, SGIP1, SGK2, SH2B3, SH2D3C, SH3BGRL2, SH3BP4, SH3BP5, SH3D19, SH3PXD2A, SH3TC1, SHANK3, SHC2, SHE, SHROOM4, SIPA1L2, SIRT1, SKI, SKIL, SLC10A6, SLC12A2, SLC12A8, SLC14A1, SLC15A1, SLC16A2, SLC16A7, SLC17A4, SLC17A9, SLC19A2, SLC1A4, SLC22A23, SLC23A2, SLC25A39, SLC25A5, SLC26A2, SLC27A3, SLC28A1, SLC2A3, SLC33A2, SLC35F6, SLC35G2, SLC38A11, SLC44A2, SLC45A4, SLC4A3, SLC52A2, SLC5A4, SLC6A1, SLC6A13, SLC6A3, SLCO2A1, SLFN5, SLIT3, SLK, SLPI, SMAD1, SMAD7, SMARCA2, SMC3, SMIM10, SMKR1, SMOC2, SMOX, SMTN, SNAI1, SNAI2, SNED1, SNORC, SNRK, SNRNP25, SNX33, SOAT1, SOCS1, SOCS2, SOCS5, SORBS2, SORBS3, SORT1, SOS2, SOX13, SOX17, SOX18, SOX7, SPAAR, SPARC, SPARCL1, SPC24, SPEN, SPOCK2, SPR, SPRED1, SPRED2, SPRY1, SPRY2, SPRY4, SPSB2, SPTAN1, SPTBN1, SPTBN2, SRF, SSTR1, SSTR2, ST14, ST6GALNAC3, ST8SIA4, STAB1, STAG1, STARD13, STARD8, STC1, STC2, STEAP3, STEAP4, STING1, STK10, STK32B, STK38L, STOM, STON1, STRIP2, STXBP1, STXBP2, SUCLG1, SUCNR1, SULF1, SULT1C2, SUN2, SUSD2, SUSD6, SVIL, SWAP70, SYDE1, SYNE1, SYNM, SYNPO, SYNPO2, SYT11, TACC1, TAF10, TAFA5, TAGLN, TAL1, TALDO1, TAMALIN, TANGO2, TBC1D2, TBC1D2B, TBC1D8, TBKBP1, TBX2, TBX3, TBXA2R, TCEA2, TCEAL7, TCF21, TCF4, TCF7L1, TCIM, TDRP, TEAD2, TEK, TENT5A, TFCP2L1, TFF3, TFPI, TGFA, TGFB1, TGFB1I1, TGFB2, TGFB3, TGFBR2, TGFBR3, THBD, THBS1, THRA, THSD1, THY1, TIE1, TIMM17B, TIMP2, TIMP3, TIMP4, TINAGL1, TIPE1, TJP1, TK1, TKT, TLCD1, TLE1, TLE2, TLL1, TLN1, TLNRD1, TM4SF1, TM4SF18, TMCC3, TMEM106C, TMEM116, TMEM147, TMEM150C, TMEM184A, TMEM204, TMEM208, TMEM220, TMEM233, TMEM255A, TMEM255B, TMEM47, TMEM70, TMEM88, TMOD2, TMSB15A, TMTC1, TNFRSF4, TNFSF12, TNS1, TNS2, TNXB, TOB2, TOX2, TP53I11, TP53INP2, TPD52L1, TPM2, TPM4, TPPP3, TPSAB1, TPSB2, TPSD1, TPX2, TRAF3IP2, TRAM2, TRIB2, TRIL, TRIP10, TRIP11, TRIP13, TROAP, TRPC6, TRPV2, TSC22D1, TSC22D3, TSHZ1, TSKU, TSPAN12, TSPAN13, TSPAN15, TSPAN18, TSPAN33, TSPAN7, TTC28, TTYH2, TUBA1C, TUBA4B, TUSC1, TWF1, TXNDC16, TXNDC17, UACA, UBE2C, UBE2J1, UBE2S, UBE2T, UCHL1, UNC119, UNC5B, UQCC2, UQCR10, UQCR11, UQCRC1, UQCRFS1, UQCRQ, USHBP1, UTRN, VAMP2, VASH1, VCL, VEGFA, VEGFC, VIM, VPS9D1, VSIR, VSTM4, VWA1, VWF, WASF2, WDFY1, WFDC1, WIPF3, WLS, WWTR1, YDJC, YES1, YIF1A, YLPM1, YPEL2, ZBED2, ZBTB16, ZBTB21, ZBTB42, ZBTB46, ZC3H13, ZCCHC24, ZDHHC20, ZDHHC23, ZEB1, ZEB2, ZFP36, ZFTA, ZFYVE9, ZHX1, ZMIZ1, ZMYND11, ZNF154, ZNF189, ZNF211, ZNF25, ZNF354C, ZNF366, ZNF395, ZNF462, ZNF467, ZNF471, ZNF521, ZNF532, ZNF577, ZNF614, ZNF615, ZNF618, ZNF671, ZNF704, ZNF711, ZNF853, ZSCAN18, ZSWIM4
